Paper: PMC10510531
Source: Rummagene, which extracts columns of genes from supplementary tables. Genes are given as human symbols even where the study used another organism, and not in the table's order.

Column: NIHMS1928234-supplement-2.xlsx-Sheet1-Unnamed_6
Caption: and S2. No off-target effect from CRISPR-Cas9 editing was detected in SNP KO iPSCs (**Table S3**)
Genes (84): ABI3BP, ALK, APBA1, ARL6IP5, ATF2, ATG3, ATP10D, BTBD8, CCDC12, CCDC8, CCKBR, CD99L2, CDC34, CDV3, CIB2, CORO2A, CSMD3, DCDC1, DENND5A, DHRS7B, DISP3, DLGAP3, EPB41L4B, EPHA1, EPHB1, ERICH6, FAM124A, FAM177A1, FBXL19, GIPC2, GLIS1, GLIS3, GPAT4, GPR149, GRID1, GRIP2, GRM3, HS6ST3, HSD17B12, IL36G, KHDRBS2, LRRTM4, LSM14A, MACROD2, METTL25, MIA2, MSRA, NDUFA10, NLGN3, NR1D2, NRG1, NRXN3, NSG1, PAX3, PDZRN4, PHF3, PIAS1, PRCD, PTCHD1, RBBP8, RBMS3, REC114, RIMS2, SCD5, SERINC2, SLC23A2, SLC2A1, SLC8A1, SMARCC1, SNED1, SPATA17, SRPK2, TENM1, THADA, TMEM235, TOM1L1, TPCN2, TRAK1, USP43, USP6, WDR11, WNK2, ZHX2, ZNF506
